Paper: PMC5297778
Source: Rummagene, which extracts columns of genes from supplementary tables. Genes are given as human symbols even where the study used another organism, and not in the table's order.

Column: ijms-18-00145.nxml--Gene_Symbol
Caption: the transcripts downregulated upon miR-34a-5p overexpression. The resulting list was represented by 18 genes (**Table 1**)  Transcripts downregulated upon hsa-miR-34a-5p overexpression in CD34+ cellsPRTN3IGLL1TPD52ELANEAREG; AREGBCTSGLEF1STARSPOCK1NR4A2
Genes (9): CTSG ELANE IGLL1 LEF1 NR4A2 PRTN3 SPOCK1 STAR TPD52
